Paper: PMC5838991
Gene lists read by software from the paper's tables and supplementary files (Rummagene). Names were converted to human gene symbols, whatever the organism studied; row order is not kept.

Column: 12885_2018_4159_MOESM1_ESM.xlsx-Sheet1-Table_S1_The_gene_list_of_the_gene_panel_used_for_the_targeted_sequencing
Caption: A customized NGS panel targeting exons of 4**1**  Table S1. The gene list of the gene panel used for the targeted sequencing. It includes 416 cancer-relevant genes and introns of 16 fusions genes (bold text). (XLSX 13 kb)
Genes (57): CDK12, ATRX, ATM, BTK, AFF4, EWSR1, CD74, ROS1, AXIN2, BAP1, CBL, CDH1, ASXL1, CCNE1, ATIC, AKT3, BUB1B, BRCA2, AURKB, CDK8, BRD4, BTG2, ARID5B, AMER1, BRAF, ALK, BCL2, AURKA, BLM, AIP, ARID1A, AFF1, CDK4, BMPR1A, BAK1, BRCA1, AKT1, ALDH2, ADH1B, ATR, CDC73, ARAF, CCND1, BARD1, CDK10, AKT2, CDA, BRIP1, CBLB, ATF1, CDK6, AR, BIRC3, AXL, BAIAP2L1, ARID2, APC

Column: 12885_2018_4159_MOESM1_ESM.xlsx-Sheet1-Unnamed_1
Genes (47): CDKN1C, DDIT3, CTLA4, CXCR4, KMT2A, ERBB3, DHFR, ERBB4, DPYD, COL1A1, CDKN1A, CDKN2A, EGFR, CREB1, CDKN2C, CHEK1, CEP57, CHEK2, DCTN1, CDKN2B, CHD4, CYP19A1, DAXX, CSF1R, CLTC, CRKL, CTCF, CYP2A6, EML4, BCL2, CDKN1B, CREBBP, CLIP1, DENND1A, DNMT3A, DDR2, EPAS1, EPHA3, CYLD, EPS15, EPCAM, EP300, CEBPA, EPHA2, DICER1, CTNNB1, DUSP2

Column: 12885_2018_4159_MOESM1_ESM.xlsx-Sheet1-Unnamed_2
Genes (61): FH, ETV6, GATA2, HIP1, GSTT1, GRM3, EXT2, HGF, FANCG, MYC, GATA4, GATA6, FGFR2, GNAQ, FLT3, FGFR1, ERCC5, ERCC1, FGFR3, BCR, GSTM1, CCNF, ESR1, FLI1, EZR, ERG, FEV, EWSR1, ERCC2, GRIN2A, FANCD2, FANCF, ETV1, GATA3, HNF1A, FAT1, FLCN, HNF1B, GOLGA5, GNAS, EZH2, GOPC, FANCC, HRAS, EXT1, HDAC2, GSTP1, FBXW7, GATA1, FLT4, FGF19, HLA-A, FGFR4, FANCE, GNA11, ERC1, ETV4, ERCC4, ERCC3, FANCA, FANCL

Column: 12885_2018_4159_MOESM1_ESM.xlsx-Sheet1-Unnamed_3
Genes (59): MLLT3, LYN, KRAS, MSH2, MLH3, MAP2K4, INPP5D, MAX, LRIG3, MAP4K3, LZTR1, IRF2, KTN1, JAK2, KLC1, IGF2, IKZF1, KDM5A, MITF, MAP3K1, AFDN, MLLT1, IGF1R, MSH6, MEN1, MDM4, IKBKE, MDM2, JUN, MRE11, HSD3B1, MGMT, KLLN, IDH1, IKZF3, LMO1, JAK1, MTHFR, MSH3, JAK3, KIF5B, KMT2B, IL7R, LHCGR, MLH1, INPP4B, MCL1, MET, BIRC3, KIT, MED12, MPL, IDH2, MEF2B, KITLG, PDGFB, MLLT10, KMT2A, KDM6A

Column: 12885_2018_4159_MOESM1_ESM.xlsx-Sheet1-Unnamed_4
Genes (60): MTOR, PGR, PIK3C3, NPM1, PKD1, POT1, PHOX2B, RAF1, POLE, NRAS, PAX5, PAK3, PMS2, PDGFRB, PCDH11Y, PARP1, NQO1, PDGFRA, PRDM1, NTRK1, PRF1, NCOA4, MUTYH, NF2, MYCN, MYD88, NAT1, PRKN, MYCL, POLH, MYC, PIK3R2, PIK3R1, NSD1, NOTCH1, PALLD, PLK1, PPP2R1A, PALB2, PIK3CA, PRKAR1A, PDE11A, NR4A3, POLD1, NOTCH2, POU5F1, PKHD1, PRKCI, PKD2, PBRM1, PRKACA, NKX2-1, NF1, PMS1, PLAG1, NBN, BRAF, NFKBIA, PARP2, PDK1

Column: 12885_2018_4159_MOESM1_ESM.xlsx-Sheet1-Unnamed_5
Genes (60): SDC4, SLC34A2, ETV1, RICTOR, SETD2, RHOA, SOX2, SDHA, ROS1, RTEL1, RPTOR, SGK1, SLX4, SDHAF2, RB1, RAD51C, RRM1, PTEN, SHOX, SMARCA4, PTPRD, RAC1, RET, SMAD7, SMAD4, SF3B1, STMN1, PTCH1, STAT3, PTK2, RAD51D, SPRY4, SETBP1, SH2D1A, RECQL4, SPOP, STK11, SMAD2, RNF43, RAD51, SDHD, RARA, SRC, STAG2, SERP2, RAF1, RAD50, QKI, SDHB, SMARCB1, SMO, SRY, RNF146, SMAD3, SDHC, PTPN11, RUNX1, SBDS, SLC7A8, PRSS1

Column: 12885_2018_4159_MOESM1_ESM.xlsx-Sheet1-Unnamed_6
Genes (50): XPA, TEK, WRN, TERT, TUBB3, WAS, TPM3, TPM4, CCN6, STT3A, TET2, TRIM33, TOP1, TP53, TNFRSF14, YAP1, RET, TEKT4, TMEM127, VHL, ZNF217, STRN, TRIM24, TFG, ZNF444, ETV5, TNFRSF11A, TTF1, TRIM27, WT1, XRCC1, TSC2, TACC1, TSHR, TACC3, VEGFA, ZNF703, TOP2A, TGFBR2, TYMS, SUFU, TNFRSF19, THADA, ZNF2, TSC1, TNFAIP3, XPC, TMPRSS2, UGT1A1, TNFSF11

Column: 12885_2018_4159_MOESM2_ESM.xlsx-Sheet1-Unnamed_1
Caption: patients, a total of 161 genetic alterations were identified in 94 genes (Additional file **2**)  Table S2. Gene alterations in all patients and their functional and clinical significance annotation. All mutations were annotated with SIFT, CLINVAR and COSMIC in ANNOVAR software. (XLSX 21 kb)
Genes (93): FBXW7, ATR, BUB1B, BRCA1, TET2, XPA, PRKN, BMPR1A, CYP2C19, TSC1, BRIP1, ROS1, KMT2B, ERBB2, CSF1R, TUBB3, ESR1, BRAF, CREBBP, EPHA3, PDGFRB, CEBPA, FLT1, ARID2, GNAS, NFKBIA, RET, CYP2D6, PDCD1, CYP2D7, TOP2A, PAK3, PMS1, PKHD1, FLT3, CYP2A6, AKT1, MYCN, FANCA, VHL, SDHA, MSH2, DUSP2, SMO, IDH1, CBLB, BRCA2, BCL2, PTEN, KDR, ERCC5, KMT2A, RB1, WRN, MET, MAP2K4, KDM5A, HNF1A, POLE, ZNF703, DNMT3A, FGFR4, CDH1, ATM, NOTCH1, DENND1A, MAP2K1, CYLD, KLLN, PKD1, CDKN1C, PDK1, AR, EP300, YAP1, TP53, PRF1, PARP1, PIK3CA, PMS2, XPC, DDR2, PKD2, CHEK2, MLH1, TUBB2B, FAT1, NF1, PTCH1, ABCB1, ALK, LZTR1, PALLD
